Paper: PMC11905087
Gene lists read by software from the paper's tables and supplementary files (Rummagene). Names were converted to human gene symbols, whatever the organism studied; row order is not kept.

Column: ADVS-12-2412071-s001.docx-0-Gene
Genes (19): VEGFA TFF3 METTL3 FGF19 WTAP IL17A SLC2A1 YTHDF2 DEFB1 FTO IL22 ALKBH5 PFKFB3 YTHDF1 METTL14 BNIP3L GATA3 NR0B2 TBX21
